Paper: PMC9366154
Source: Rummagene, which extracts columns of genes from supplementary tables. Genes are given as human symbols even where the study used another organism, and not in the table's order.

Column: mmr-26-03-12801.nxml--Antibody_name; mmr-26-03-12801.nxml--Primer_name
Caption: expression using β-actin as an internal reference gene (21). Primer sequences are provided in **Table II**  Primer sequences for quantitative PCRVEGFBVEGFAVEGFR1VEGFR2NRP1β-actin
Genes (5): KDR VEGFA FLT1 VEGFB NRP1
